Paper: PMC9916932
Gene lists read by software from the paper's tables and supplementary files (Rummagene). Names were converted to human gene symbols, whatever the organism studied; row order is not kept.

Column: ijms-24-02732.nxml--Unnamed_0
Caption: cytokines in PBMCs from PwD2. Several other cytokines were modulated differentially, as shown in **Table 2**  A summary of gene expression (Log2-fold values) of selected cytokines and other key mediators of signaling pathways. RNA was extracted from PBMCs from PwD2 (D), and non-diabetic controls (C) after treatment with RES (CR, DR), LPS (CL and DL), RES + LPS (CRL and DLR), LEC10 (CLEC10 and DLEC10), and values were analyzed using RNAseq (NGS) followed by IPA. Downregulated genes are boldfacedIL6IL1BPTGS2TNFCXCL10IFNGCXCL8IL12BHMOX1IL12ANLRP3TLR7SOD2CD80CD40SLC1A2IFNB1IRF7HLA-DOBTGFB2NFKB1FASIRAK2STAT1TICAM1PLA2G4AZBTB12IL1R1ACVR1CJAK3TGFB3GLSMYD88FASLGRIPK1PIK3R3CTLA4END1ATG7TRIP10PSMB8PSMB9
Genes (42): TGFB3 SLC1A2 IRAK2 IL12B CTLA4 PTGS2 IFNB1 CXCL8 TICAM1 ACVR1C TGFB2 HLA-DOB MYD88 IRF7 SOD2 ATG7 FAS PSMB9 CD40 IL1B CD80 IL12A PIK3R3 IL6 IFNG STAT1 ZBTB12 GLS PSMB8 TLR7 PLA2G4A HMOX1 RIPK1 CXCL10 VPS11 FASLG TNF IL1R1 NLRP3 NFKB1 TRIP10 JAK3
